Paper: PMC9065418
Source: Rummagene, which extracts columns of genes from supplementary tables. Genes are given as human symbols even where the study used another organism, and not in the table's order.

Column: fphar-13-888563.nxml--Gene
Caption: pathological changes in addition to AAs, named Loeys–Dietz syndrome 1 (LDS1) and LDS2, respectively. **Table 2**  Loss-of-function genetic defects causing AAs and ADs in humanTGFBR116928994TGFBR2SMAD2SMAD322167769SMAD4SMAD632748548SMAD7
Genes (7): SMAD2 SMAD3 SMAD4 SMAD6 SMAD7 TGFBR1 TGFBR2
